Paper: PMC9479325
Source: Rummagene, which extracts columns of genes from supplementary tables. Genes are given as human symbols even where the study used another organism, and not in the table's order.

Column: Table_8.xlsx-Table_S8-Unnamed_4
Caption: pathway, Th1 and Th2 cell differentiation, RLR signaling pathway, and TLR signaling pathway ( **Table S8**)  Kyoto Encyclopedia of Genes and Genomes (KEGG) enrichment results of the target genes  Click here for additional data file
Genes (494): MRAS CASP3 SKP2 TAP2 LUM GPCPD1 MGST1 TAT SOAT1 FCRL3 HGF GHR ARF1 CDC42 PRKCA ARHGEF12 PTGER2 NFKB2 PPARG ERC1 TRAF2 ROCK2 CDH5 CYLD GFPT2 UGT2A1 CETP TRPV4 WNT2B EPHX1 IRF1 PIK3R5 NME3 BMAL2 AGPAT5 SDS CDK6 SDC4 SRF ANTXR2 MAX MECOM F2R ACVR2B PROS1 TBC1D7 DDX5 CERS2 SHC1 FZD3 DLG1 GYS1 RBL2 LYPLA1 KYAT1 SRSF7 PDGFA KDSR GK RASGRP2 ULK1 ATF3 ANK3 GOT2 YWHAH SLC2A1 ERBB4 SMAD4 KSR1 ITGB7 JAK2 PPARD LEPR PER2 IFIH1 CYCS SGMS1 STAT1 RRAGC ARNT ERBB3 MAPKAPK2 MAGI1 HSPG2 SUOX CDK2 IL7R NLRP12 GTF2B MYD88 LAMB2 CTNNA1 GRB10 LPCAT1 FMO5 DNMT3B LAMA3 IRF3 VPS4B NOD1 SMARCE1 TTN EGR1 LAMTOR1 SESN1 TLR3 PPARGC1B CAT CASP7 GBP3 RIPK4 TCIRG1 SDC2 MAP3K8 BAX MLXIPL PDPK1 UBR4 GSTT1 LPAR6 CHD4 HDAC5 PPP2R5C UGT2A3 MAP3K1 PHOSPHO1 ALYREF IL13RA2 MGLL LRP2 BCL2L13 IDO2 RORA UGT2A2 RELA PARP1 ACACB MMP2 ATP6AP1 ABCB11 HCK MBOAT2 BRCC3 LRP1 NFKBIA CTSL PTPRF GLUL LPCAT2 MOGAT1 ABCG5 RAPGEF1 BCL2L1 ABCG8 MAT2A COL1A2 PLCG2 PIK3R1 VAPB TP53INP2 LDHC CREM DVL2 ESR1 HSPA8 ACMSD FGF3 RORB DEGS1 B4GALT6 SRSF3 PVR SPTLC2 CREB3L3 AXIN1 ALDH3A2 ABCA1 IMPDH2 ARHGEF6 GSTA2 GSK3B ELK4 PIM1 NR1D1 ACER2 ERN1 BMPR2 FZD8 B2M MET TNFRSF11B STAT4 SMPD4 TRIM25 NLRP9 CCNA2 CAB39L HRAS CALM2 EML4 ARID1A GPD1 PLD3 NFKBIE THBS1 ATP6V1A SOCS5 UBE2R2 NOTCH1 GCLC SCARB1 DCN PYGL DLG3 DVL3 CLEC4E VDAC2 ATG3 RRAS2 CREB1 GADD45B TAP1 ATP6V1D PRKCD CXCR1 RPS6KB1 E2F1 MATK APC IL6R FN1 GNG7 APOB DVL1 HSPA5 BHLHE41 SIRT1 PRKACB UCK1 ITGA9 FGFR4 VEGFA PANX1 DDIT3 ATP6V0A2 TCF3 SOCS3 CLOCK REV3L DEPTOR SLC2A2 PTCH1 VCAM1 HEY1 BCAT1 PNPLA2 FOSL2 MMP14 MAP2K2 GOT1 MPST JUN AFMID PLAT GNG12 PAPSS2 GRK6 RAB1A DGAT1 RPS6KB2 TFAP4 PPP1R3B TNFAIP3 DPYD RRAGA RELB NFATC2 CBLB ACTL6A GRB2 GLUD1 SMS AKT3 BNIP3 NCOA1 LFNG ERBB2 GNB1 HSPA1A IRF6 TXNRD3 EDNRA EPOR COL9A3 CHUK HIF1A HSF1 ITGA5 BCL2L11 ATG14 CAV1 ITGA3 DAB2IP ATG9A PDGFC ITGA4 RIPK3 LAMB1 PLCE1 RB1 CHMP2B CYP1A1 CDO1 XDH CASP8 DGAT2 LPL UPB1 SAR1B PPARA NCF1 MLKL ADCY6 CCR8 SHC2 KIT DGKH ARF4 HCFC1 AKT1 NEU1 HPRT1 FDPS DGKD ETNK1 GPAT3 ATP6V1E1 RBCK1 WAS CERK ULK2 SMARCD3 MSX1 MAP3K7 SCRIB CAPN2 MAP3K14 CPT1A ELK1 FZD1 GZMB HMGB1 BCL3 PTPN11 GPAM GNG5 HLA-C FOSL1 ADAR ZFYVE1 AKR1B1 LPIN2 LRP5 PGAM5 LDLR AGPAT3 HSPA4 KRAS HDAC7 BMAL1 ABL1 NFATC1 DGKQ NR1D2 CTBP2 INSR DDIT4 WNT9A LIPG PPP2R5B TXNRD2 EHMT1 PLPP3 KLF4 OGDH FHIT JUND BCR ITPR3 APC2 PCYT1A MSN RNF31 GADD45A WNT11 MCL1 SLC27A4 TANK TNF NCEH1 MAF DUSP1 ACVR1 PLAAT4 PARD6G APPL1 EIF2AK2 KAT2B TLN2 CD46 TGFB2 EIF4E2 SORT1 IFNAR2 CDKN1B SELENOI HLA-E PARD3 DDC NECTIN2 EIF4E CDC27 SUFU TLR5 ATG4D BCL10 CTH SLC31A1 FBXW11 RIPK2 PLPP1 CBS SLC27A6 PTGER4 MCRS1 SH3GLB1 UCKL1 STAT3 CDH1 GAB1 ALDH2 CYP7A1 PYGB KLF2 SLC27A1 ALOX5 PTPN13 CRK GSTP1 SMARCA2 NAMPT H2AC21 NEU3 MAT1A CCNE2 RASA2 MAPK12 NFATC3 ITPR2 DDX3X PLA2G4A NCOA3 LPCAT4 PKM CHKA SPATA2 ATG101 CDK4 IRF8 JAK1 PIK3R6 GBA2 PPP3R1 CASP6 PRKAG2 JUP COL1A1 MMP9 JUNB ITGB5 HDAC3 MAP3K3 VMP1 ITGB8 BHLHE40 AKT1S1 MR1 SMPD2 STAT6 LAMP2 DEPDC5 CRB3 CREB3L2 CRY1

Column: Table_4.xlsx-Table_S4-Unnamed_4
Caption: signaling pathway, Jak-STAT signaling pathway, cytokine-cytokine receptor interaction, and antigen processing and presentation ( **Table S4**)  Kyoto Encyclopedia of Genes and Genomes (KEGG) enrichment results of DEGs  Click here for additional data file
Genes (1073): PFKFB3 EGR1 LDHC FGFR4 PARD3 NME4 IL13RA2 EIF4G3 PAPSS2 VDAC2 ABCG2 SHMT2 LRP5 ABCA1 AMDHD1 AHR ABCB6 VPS4B PLB1 AQP9 VHL ACVR1C CHUK ERBB4 TRPC3 MECOM KPNA2 AMPD2 PLD1 PLPP1 MLXIPL POMGNT2 PIK3R6 PRXL2B ATG3 MT-ND3 DHRS4 TRAF3 PRKAG2 EIF4G1 GGT5 ARHGEF12 MAPK13 RORB GADD45A MAPK4 ADAM17 DNMBP MET HSPA8 ANK1 PLD3 NOTCH1 ANAPC2 PRPS1 PLD4 F11R ACY1 ACSBG2 MMP14 LAMA2 SCN2A ALDOA UBE2R2 DDX3X CAPN2 COXFA4L2 TACR1 ACSS1 SLC27A4 TNFRSF6B MAP3K7 ITGA3 GSTM3 AMT NUDT12 NANS ELK4 B3GNT3 ESR1 EPHX2 PGM1 TAP1 CASP6 NR0B2 SRF GZMB GSTT1 PXN PIK3C2G FOSL2 GPCPD1 BMP7 IDH1 ST6GAL2 AOC3 PIGB CD40 CTSO OXSM STIP1 CLEC4E CD46 ACADS SKP1 NR1D2 MAP3K14 RELA CHEK2 DNAJC3 GOT1 ATP1A1 SELP GNB1 TRAF2 GOT2 PTGER4 PHKB ATP6V1E1 AKT1S1 CLOCK PARD6G EPOR GCSH DDIT3 BHLHE41 IRS1 SELE CAMK2B MGST3 GNMT FMO5 CMPK2 CHDH TLN2 SMPD4 WNT2B PKM HSF1 CALM2 SCARB1 CYP2R1 GFPT2 FKRP SPATA2 GLDC CTBP2 NR1H4 AK2 GNG5 EIF2AK2 LARGE2 ELOVL4 CSAD PSMA1 CXCR3 ABCA2 BAX PDGFA PVR MYH6 HGD CEBPA EHMT1 RRAS2 RAB1A MTMR8 ACVR1 BCL2L11 GALNT14 GNAI2 HIBADH RIPK3 PDXK CXCL6 RIPK2 STING1 MPO PPM1D EPAS1 NOTCH2 SELENOI ATP6V0C MTR DHCR7 ALG10 B3GALT1 LAMB1 IFIH1 ACOT2 ACSS2 PPT1 OPTN ITGB5 MATK PLCG2 HIBCH IRF6 CREB3L2 KRAS HMBS IL33R PSMD1 PDGFC TRPV4 GYS1 YWHAH DGKQ HYAL1 MAGI1 TNFRSF19 COL6A2 FLAD1 MTM1 PIK3C2B MTHFD1 TRAF3IP2 AFMID FABP3 PPP3CA PDIA3 UGT2A3 ATP6V1A CETP DGAT2 HSPA4 DVL1 VEGFA ABCC5 ALYREF FDPS MAP2K6 PI4KB RDH11 KLF2 SREBF1 TCF3 IDO2 TEC PDE3B IRAK4 IL17RC LIPG DPM1 CREB3L3 EDNRA GCH1 LPIN1 DHX58 MTMR7 SESN1 MR1 GALNT5 NAMPT FABP2 GBE1 ARF4 TOMM7 BNIP3L TK2 ATF4 PANX1 CREB1 PSMB8 EPHX1 GSTZ1 CDH5 TANK MKNK2 GSTK1 CYP2U1 PIK3R1 GIT1 FOXA2 SMARCE1 URAD NCAM1 EDAR ITPKB PSMA2 FASLG UGP2 ERBB3 DCN TNFRSF11B FCSK ENOSF1 AQP8 GAMT COX17 PPARGC1A ADAR HES6 HSD17B12 ACOX1 CARM1 SMS CYP26B1 TNFSF12 CTSV FURIN CEL BMP2 SUGT1 EIF4B CHAC1 PYCARD IL1R1 PRKCA ARHGEF6 SLC10A1 GBP3 ABCB8 GPAM MAT2A IRF8 NCOA1 NR1D1 WNT11 FPGT PTPRF BNIP3 VCAM1 FUNDC1 ALPL KYAT1 PGS1 MAT1A SLC19A2 PRMT1 MMP2 PLIN2 ACKR4 AZI2 NCOA3 GSTP1 VAV2 NUP214 AXIN1 IFNAR2 CRY1 CDK2 PIK3R2 ACADL ATP6AP1 HLA-C TRIM25 TFAP4 GPHN CES5A ETNPPL HPRT1 PSMD6 PCK2 UPB1 ARNT SPTLC2 COL1A1 CCR8 CCND1 BCR PTGES EDNRB HSP90AB1 NNT CNDP2 GPD2 CLEC4F STAT6 SLC52A3 RBCK1 ALG1 DMGDH KHK PNPLA2 ELOVL5 PGM2L1 NECTIN2 NLRP12 ACSL6 ITPKC RNF31 SRSF7 IRF3 GNG7 PHOSPHO1 THBS2 AUH PYGB CKM PGAM5 BMAL1 CTNNA1 TUBA1A GABARAPL1 PPARA SDC2 AGXT GYG2 ITGA6 B2M AGPAT3 GLS CYP24A1 PPARD IL7R RETSAT HAO2 MTHFS LPCAT1 MAN2A1 BCKDHB SMARCA2 RDH8 ACOX3 CD82 INHBA CBR1 ABCB11 PSME2 GNA14 TLR8 PFKFB1 PPP1R3B NAPRT PFKFB4 LRP1 E2F1 ITGAL B3GALT6 SAR1B PLAAT4 MRAS BCL2L13 CDA XYLB OSBPL5 UGT2A2 MAX ERC1 COL9A3 TGFB3 SPTAN1 PRKACA RELN SEPHS1 ELOVL2 BCO1 DLST OPLAH POLD4 PSME1 DOLK PAICS PSMC1 ABCC1 APOB ALDH1L1 ITGAX RAN GNG12 PNPO IGF2 IDNK NME3 SHC1 MAP3K8 GCDH GPT2 MOGAT1 CRB3 ABCC2 KDSR PDPK1 APC NCF2 CYBA CTH ACACB G6PD DAG1 LPIN2 SMPD2 PARP1 BHLHE40 AKR1D1 CRPPA INHBB FOSL1 GBA2 ST3GAL1 MGST1 CHMP2B SHC2 LPAR6 MGLL NCOR2 DAB2IP GPD1 PER2 AGFG2 THBD MOCOS FZD5 TGFBR1 TCIRG1 POLR2F CYP46A1 PLCG1 AGPAT5 BMAL2 TAP2 EML4 SLC23A2 AKT3 PANK4 DAXX DNAJB1 DHODH COL1A2 ERCC1 STAT4 CASP1 HCFC1 SKP2 ENO3 DUSP1 RASGRP2 DPYD ATP6V1D CASP8 REV3L JAK1 PLCE1 UCK1 CYP1A1 CDK4 SGMS1 BLVRA JAK2 CBS EIF4EBP2 SLC27A1 MECR POLR2E FZD8 SMAD4 CUL2 TFEB HNF4A B3GNT4 TNF MOCS1 ETNK1 CAD HHIP ALDH1A2 SERPINE1 APC2 CDH1 PNPLA4 ALDH4A1 PIGU SIK2 MGAT1 KLF4 CFLAR DAD1 SOCS3 PIM1 ABCG5 NFATC1 PHOSPHO2 PLPP3 CCNA2 FTH1 AGL PLA2G3 RASA2 EEF1A1 DMD CRK TRIP10 LRP2 USP25 GSTO1 CDKN1B CITED2 ATF3 MAP3K3 ARID1A ACMSD ARF1 HSPA1A MAN1B1 ITGB7 ACER2 MTAP GPAT3 RPS6KB1 IKBKB ADK NCOR1 PSMA3 NT5C1B TECR PNPLA7 TLR5 MYC NFATC2 LRAT IL1RAP PHKA1 MTHFR NFKBIA RELB SUFU KAT2B LYN ARLN PPP3R1 CTSK CSF2RB NEK7 PCK1 CSK CREM KDR NT5E ABCD3 GALNT7 RBL2 IL6R ACAN RFNG ST3GAL3 SLC51A DLL4 SDC4 LTA4H ALDH3A2 GAPDH ACSL1 MMP13 CYP7A1 PLA2G12B FADD SLC19A1 COX4I1 NBR1 QDPR LDLR GALNT2 PTGER2 MAP2K2 RUNX3 RAB11B TP53BP1 INPP1 GANAB CYCS VCP QPRT GALNT12 IL6ST ABCB1 POLR2I PIPOX HACD1 CAB39L AKT1 PLAT SOCS2 CASP7 DHFR ME3 LCAT DCK CYP7B1 ELK1 PPARGC1B LPL BRCC3 SCRIB TK1 IVD LEPR P4HA1 IGSF5 AXIN2 MAF PSMA4 BCL10 HDAC5 SPATA2L DAPK3 NCF1 LIPE ANTXR2 GK CCNE2 GCLM IMPDH2 FGF19 ELOVL6 H6PD SUOX HCK CTSH GNA13 GHR MCRS1 SLAMF7 PSMA6 HK1 TNFSF10 SORBS1 ACSL3 ST3GAL2 GRB2 SLC27A6 PIK3R5 PSTK RB1 EIF4G2 TXNRD3 MAPK12 SLC2A1 GYPC DLG3 LAMA3 GMDS PCYT1B ABCG8 SIRT1 PPP4R3B PHGDH CDC27 GUK1 OGDH HK2 SOCS5 PGAM1 CHD4 COX6A1 AMD1 ERN1 LFNG DGKH ALG3 ERG PRKACB FABP6 PTPN11 ITPKA FCRL3 MBOAT2 POLR3GL GATB PHKA2 SORT1 ADA NLRP9 CYP27A1 GDA VAPB FN1 EGFR CYP8B1 SLC4A2 PAFAH1B2 GSTA2 AOX1 CHMP1B POLR2L CBLB LPCAT4 GAD1 CRYL1 INPP5B CTSL IMPA1 HSPA5 PRODH AGMAT IRF1 ANK3 STAT1 GTF2B HSD17B8 F2R DDX5 NDUFB6 DDC ITGB8 FTCD TYMP HDAC3 EIF4E NT5C3A SLC2A2 CGAS FZD9 EIF4E2 GPX2 MSH6 B4GALT1 CPT1A CDK6 EI24 GSK3B MAP3K1 POLR2D LGALS9B HSPD1 CHKA ITGA5 PFAS POMT2 ATG101 AKR1B1 ITGA4 SLC2A3 BCAT1 FPGS PFKL LAMA1 MAN1A2 CCR9 HEY1 PCYT1A SRSF3 ITPR3 SDS IDS PLA2G4A NOD1 RIPK4 ATP6V0A1 TLR3 DNMT3B PRF1 NAT1 GLUL ENTPD8 XIAP DLG1 PPOX DEGS1 GADD45B CERS2 ROCK2 BLVRB IRAK3 RORA HMOX2 GPX4 FBXW11 PPARG AZGP1 ATP1B3 AR GBP1 FAHD1 JUN PSMB7 XDH EXTL2 DCTD UAP1 GYG1 DGAT1 PTGES3 MSX1 BCL3 ALDH18A1 ACOT1 PSMA7 TXNRD2 HLA-E ANGPT1 BMP5 FAH MOCS2 ACAA2 FGFR2 TNFAIP3 DLD ST8SIA1 NCEH1 CDC42 CYP27B1 NLRC3 BMPR2 BMP4 NADK HRAS PTCH1 MAP2K4 MSN NMNAT1 ALDH6A1 SAT1 TICAM1 SLC4A4 GAB1 DSE ARG1 PTPN13 LAMB2 ALOX5 G6PC1 FABP1 ALDOB PCNA ALDH2 NFKB1 IRF4 ARG2 NOD2 PPP2R5B HPSE IRF5 MMP9 CCND2 ULK1 GCAT HMGB1 CH25H CTBP1 PSMF1 SOAT1 EXTL3 FHIT DGKD ETHE1 NFKB2 SDHB JUNB JAM2 HDAC7 WNT9A KSR1 LIPT1 ACTL6A IGF1 ABCC3 JUP CUL1 SLC5A6 ADPRM INSR YWHAE B4GALT6 GLYCTK GAA ATP6V0A2 GALNT11 DVL3 UBR4 CAV1 NHERF1 FZD3 THBS1 UGT2A1 CXCR1 PSPH UROC1 SPAM1 ATG9A PYGL ETV5 PRKCD HAL IMPA2 MLKL PTK2 NT5C2 PSMD2 DVL2 PANK1 NFKBIE P4HA2 PIP4K2C EHHADH MAOA ITGA9 ATG14 UBC RAPGEF1 CISH AHCYL1 CALCOCO2 UAP1L1 HGF H2AC21 GLUD1 PTGS2 SORD SAT2 ASPA BCL2L1 ACVR1B NFATC3 SGMS2 PNP GCNT4 TAT RPS6KB2 MCL1 PI4K2A MYD88 FASN TEK ATP5PD ADCY6 GCK ABCC4 HADH COMT ERBB2 GALNT6 LUM ALAD DPYS GCLC ITPR2 LPCAT2 PSMB9 EPO SLC31A1 UCKL1 RHOT2 SMARCD3 LYPLA1 HSPG2 APPL1 JUND IKBKE MAPKAPK2 ABL1 MGAT4B HAAO TGFB2 SMOX PIK3CG SMARCA4 CAT STAT3 SLC23A1 PPP2R5C TTN POLR2A ACVR2B BTK PROS1 CHIA CDO1 PSMC6 HIF1A STT3A SDR16C5 XPO1 KIT CASP3 CYLD PLCH1 ADCY3 FGF3 FZD1 MPST ETS1 GGH

Column: Table_1.xlsx-Table_S1-Table_S1_The_sequence_of_primers_used_in_this_study
Caption: points were analyzed by qRT-PCR (n=3). The sequences of all primers are shown in **Table S1**  The sequence of primers used in this study  Click here for additional data file
Genes (13): MX1 IRF7 MYD88 TLR3 IFIH1 TLR8 DDX3X TANK DHX58 IRF3 MAVS IFNA1 AZI2

Column: Table_3.xlsx-Table_S3-Unnamed_5
Caption: of innate immune response’ (GO:0045088), and ‘positive regulation of innate immune response’ (GO:0045089) ( **Table S3**)  Gene Ontology (GO) enrichment results of DEGs  Click here for additional data file
Genes (1106): FANCD2 FASLG CARS1 TLR5 EXTL2 EDEM2 CYP4V2 IDH1 HSPA4 SAT1 GOT2 ADCY3 MCMBP SEMA6D UPB1 MYH9 UBE2M BHLHE41 ACER3 PLK2 IRF2 NRBP1 P3H2 B3GNT7 RHOU SOAT1 PIPOX GBA2 MTHFD1 LARS1 G3BP1 DPM1 CBS ALOX5 FKBP10 FBN2 AKT3 DUSP2 HGD ABCA1 S1PR1 ABCC4 CYLD HAAO ARG2 CYB5A ENO3 GNA14 NR3C2 MAP1LC3B DDX39A MPPE1 ADCK2 CUBN HAPLN1 ABCB1 ARLN SMARCA5 USP25 JUND PARP1 MGAT1 ETNPPL FURIN NR0B1 LPCAT4 MET CREM WARS1 DNAJC2 ABCC2 SLC25A1 DPYS ITIH5 SELENOI FKBP3 SERPINE1 PPARD ABCC1 PRDX4 B4GALT6 CREG2 RNF8 CNN2 CYP8B1 PGM2L1 GALNT6 UAP1 F9 NELFA TENT2 ACVR1B ALDOB GLUL TFDP1 UBE2G1 PCMT1 GCNT7 CAMK1D LFNG AMD1 ATP11A PKDCC PGAM1 RDH11 EIF1AX MYH6 H3-3A PHOSPHO1 TEAD1 GCDH USP14 ABCB11 TMEM63A ATG101 RAB11A PRKD3 CFD CYP7B1 KRAS ALKBH6 LSM7 KCNT2 ALDH6A1 OPLAH CCR9 PKM YWHAH CYB5R2 HIPK2 LRR1 AS3MT CALM2 CNDP2 MX2 ATP2A1 SMS UBE2R2 HNF1A PDE1C CDK14 CTSH BAX HSPA1A SNU13 CYP2U1 EIF5A MPZL1 DDX17 PRPF19 BLMH EXOSC2 GSTK1 RNF41 GCSH CCT8 ACOT1 FOSL2 G6PC1 XRN1 AMDHD1 CPT1A BCAT1 NR1D1 SURF1 PYGL HNF4A CDK4 EOMES B3GNT4 ZNF503 CDK5 CTSV MYEF2 ABCF3 NNT MOB3A PIP4K2C BRK1 PLCG2 CCT3 ZDHHC14 PPP3R1 STAT4 ORMDL2 METTL5 UBE2L3 TK1 ETNK1 PIK3CG DNMBP ARF4 H6PD GSTP1 CAD CSAD GATA4 RIOK3 RHBDF2 BMAL1 HAL ACP6 GAMT TLK2 AGXT VPS4B HES6 PPIA BPI SLC35B2 ASPA CITED2 PXYLP1 DCTD RAB25 IRF5 CDK2AP1 PTBP2 HGF DVL2 DYRK1A BTK TMEM145 DHRS13 DMBT1 TRIM2 TCEA2 PDE4B IRAK3 RAB6A FAHD1 AADAC FKBP9 NMNAT1 TUBB6 ALDH4A1 PTP4A1 ATP2A2 SNRPA ARL5B DIO2 TBX15 DECR2 PSMA6 CCT5 ILF2 GZMB FTCD ADCK1 MMP9 POMGNT2 CRY1 IDS GMDS PSMC1 MCMDC2 EIF4A1 EEF1A1 SLC22A5 AGA CYFIP2 GAPDH MECR MED7 SUV39H1 PDCD2 PI4K2A RAB20 ATP13A1 PDIA5 ZNRF1 DCK RDH8 STN1 UBE2F PPM1D ATXN7L3 TIPARP DGKD ARL15 PDE3B M6PR GGH BHLHE40 PRMT3 PSMB9 GMNN PLXNB1 DUSP1 STK35 AGPAT3 CEBPA PPM1K WTAP IVD SLC3A1 HSPA5 SMARCA1 ACER2 SKI FBXO9 RORB B2M ADCY6 PREP ACSF2 GALNT14 ATF3 LIPG MYO6 MATK GFM1 ELOVL5 PHOSPHO2 RAB15 BRCC3 G6PD TGFBR1 PPARG ARG1 NR0B2 LATS2 MAN1A2 CBLN1 MKNK2 ALPL SMARCA2 HSD17B12 CHKA XRCC4 SLC27A1 FOXRED1 QDPR ALG1 AGBL5 DDX6 WRN RNF19B UROC1 PRKCD ERI1 EXTL3 OSGIN2 UCP2 MTHFS SMARCA4 REN XPNPEP1 DIO3 NOXO1 LAMTOR2 ADAMTS18 MAP3K20 GNG7 HELLS VHL ATP6AP1 SNRPB2 SUOX AHR PIK3C2B HSD17B8 RIPK3 SLC31A1 GTPBP3 MAFB MMP15 ST8SIA1 SNRPD2 MPST DNAJA2 HSF1 NANS CH25H KDR RP2 ESRP2 RAB4B ERAP1 MCM7 RPS6KB1 ACOX3 CCND1 UCKL1 WWP2 ABCE1 GPAM NABP1 EZH2 NUB1 PFKFB4 MSRB2 ARSA ID1 UBE2E1 GPR180 NUDT12 IST1 VANGL2 ACTR1B GALNT7 FOXA2 IKBKE USP5 USP32 KIF11 TAPBP ACMSD LCAT DAD1 PPP1R14B SOCS3 ADHFE1 HK1 CCNH YWHAE INSR ALDOA PPARA CRYL1 JAZF1 TUBB4B IRF1 GCK PHPT1 PSMA7 ARL4A SNRPE E2F1 ATF4 LTA4H PM20D2 TNK2 DRAM1 ABCB8 MTM1 NAB2 PTGR3 MYO1B GLT8D1 NPR1 HMOX2 POLR3GL PAK2 DCN MOCS2 FAH DNAJB1 KARS1 ALG10 MLKL FKBP1A PRODH SNAI1 DTD1 HIF1A GADD45B CXCL6 UBIAD1 ABCC5 E2F4 APMAP UBE2B ERH KAT2B ST3GAL2 FASN CBR1 PLA2G12B UPF3A RNF128 EGLN3 CDK17 WBP1L HS2ST1 CXCR3 STYX DHX58 CILK1 TMPRSS9 C9 UGT2A1 EGR1 LAMTOR1 SDHB ABCG5 MTMR8 IMPDH2 RBCK1 MMP2 UAP1L1 SWAP70 CTDSP1 PRMT5 LYG1 GCNT4 TAF9 CCR8 PNP CROT MT-ND3 CSRP1 TMEM269 LYPLAL1 EPHX1 SAR1B RHOG ARL11 USP4 IFIH1 QPRT IP6K2 CAPN2 RSAD2 APEX1 SMAD4 SIRT3 ZDHHC23 GK NUDT3 CYP24A1 USP43 MYD88 MMP14 ACTA2 PPIL1 ARL13B WDSUB1 ATP9B OGDH PPME1 CTH MMP28 PFKL NR1H4 RUVBL2 EIF2AK2 DHPS PTGS2 POLR2D CASP3 LYN MRPL32 EPHB2 DIRAS1 DLST GALNT11 DUSP8 ACSL1 STK40 MYO1D PAPSS2 RPP21 GNL1 PCNA EPHX2 MSRA MCM2 USP33 DPYSL3 ADAMTS8 LIMK1 HIBCH MOB1B ZCRB1 RRAS2 PIK3IP1 EOGT XRCC6 EEF1AKMT1 GUK1 PSMB8 SMAD1 N4BP1 TUBB3 PYGB CYP26B1 IGF2BP3 CHST14 DHCR7 MTMR7 PLA1A SIRT5 ACAD10 NME3 GYG1 DHRS12 PI4KB PTER MTHFR EHD3 CTSK HHIPL1 PSMA3 MAPK4 ABCF1 BMP1 NADK MYLK4 RNMT DDC MAPK12 GSTM3 ELOVL4 ZMPSTE24 TK2 SGK3 PKN2 SGK2 CPO NCF1 EGLN2 EIF4E2 SEPHS1 PDIA3 TAPBPL MED18 ARNT MSH6 P3H1 ECE2 ENOSF1 GSK3B NUAK1 HPSE HAND2 ADPRH CKM PCSK5 NR1D2 PDK3 HIBADH GRK6 EZH1 ALDH1A2 ELOVL2 CYP1A1 POLD4 MAP3K8 RHBDL1 PIK3R1 MED13 USP40 LARGE2 ZBTB35 JAK1 FPGT RFC3 DAPK3 COLEC11 MAP3K1 DHTKD1 RERGL NAPRT MOGAT1 NUCKS1 XRCC3 PXDN PANK4 PCMTD2 PLEKHH3 CYP27A1 MUL1 ALDH3A2 ATP6V1E1 TYMP C7 GNAT2 ALAD MTTP TEF TDG UBE2W CDA CYP2R1 RNASEH1 CNIH1 HCCS PIM3 RARS1 GCH1 DRG1 ABHD17B PHGDH AKR1B1 ITPKA HOPX APC POLR2F GSTZ1 PSMA2 H2AC21 PGS1 TAOK3 DMGDH MMP13 STAT1 BCAP29 GCAT PIK3R2 ENPEP CDK2 RUNX3 PPA1 RAB3D CHUK AK2 PANK1 DHX9 HNRNPR LIPE PUS1 AP1M1 KLF12 LPCAT2 DDAH2 CDC42 SNRPC TFPI2 POLR2E HACL2 MPPED2 MST1R PTP4A3 HLTF ACVR2B PARK7 GGT5 SPAST CTSL SNAI2 FAM20C CYBRD1 FABP1 KDSR RND3 GPAT3 GNAS ACADL PIGB NUPR1 EGLN1 HSPA9 ATG3 SKP1 AMT EHHADH CBR4 HNRNPLL FDPS ACY1 XDH GLDC TAP2 FCSK NCSTN MCM4 ATG14 HSPA13 GPD1 TARDBP VCP HLA-E GAA BATF HSPD1 CHDH POLR2A TRIB1 EIF1AD MAP3K3 CDK6 MAF1 EIF4A2 CDO1 SLC25A37 ERCC1 PTCH1 DOLK CLTRN CREB3L2 ST6GAL2 AGL CDK16 SOD3 ARF6 UBE2E2 PLCG1 STK38 SMPD4 UCK1 DDR1 GALNT2 RAB32 F13A1 ANAPC2 PTPMT1 NUDT15 ESRRG PDXK VRK3 USP42 XPNPEP2 PGM5 SORD STT3A ABCF2 CRYZ TGM1 MAP3K7 MSH3 ERO1B COMTD1 RHBDD1 PSMB7 ANOS1 FOXN3 DAGLB TGM2 RBL2 ERBB3 NUDT5 NR5A2 ACTR3 EIF4E3 DHRS4 MIPEP EAF2 TRAF3 MAT2A GSTO1 SCCPDH ATP8B2 SETD3 RAB39B CHD9 L2HGDH ARF1 DUSP4 UGT2A2 KHK LYPLA1 HAO2 AGMAT PRMT1 ELOVL6 ROBO2 ERAP2 SF3B6 P4HB YME1L1 HCK METTL9 UBE2D4 TNFSF12 TAF12 TYRO3 PIWIL1 CTSO WARS2 PSMA4 NR3C1 SOX9 DCAKD ANXA1 PGM1 RAB40B ALDH18A1 HYOU1 PPA2 JUNB METAP1 RNF14 ERN1 TSSC4 PFKFB3 RAB27A BRF1 PDK2 ENTPD2 PLCL2 GCLC AXIN1 ACVR1 GPHN GZMA PDE3A PINK1 TIMP2 NOD1 UBE2D2 PITPNC1 NUMB GUCY2C PNPO UGP2 GALNT5 ATP5PD MTAP SPTLC2 HSF2 B3GLCT GLS GLUD1 FKRP ACSS1 EIF4EBP2 LRAT CDC37 SNRPF FRK RCOR1 GATB CTBP1 COX17 THRB UBE2C HPRT1 CMTR1 STUB1 QTMAN DENR RAB5A EHD1 SBK1 HSPA8 MYCBP2 DEGS1 ATF5 TECR P4HA1 CHD4 MYLK EMILIN2 CA5B ADAT3 ADK F2R RAP2A GATA2 NT5E CNP SDS SULT6B1 PSPH TIMM50 NTN1 PIM1 RAP2C GPD2 CASP8 PPOX MAPK13 ST6GALNAC2 MASTL RAB5B MAT1A CABLES1 RORA ZDHHC9 DCPS MGST3 HSP90AB1 ALDH1L1 TXNRD3 GNMT RIPK4 MAN2A1 MYO1E OVCH2 HNMT MARK3 IGF2BP1 NR4A2 C3AR1 SAT2 SNRPD1 MTREX NAMPT DHRS11 GPCPD1 FPGS TMEM68 PCK1 GEMIN2 PRKACA DPY19L1 LMO2 FOSL1 GSTA2 HMBS NIT2 CXCR1 ATP1A1 SIRT4 CYP7A1 TFEB NARS1 CHEK2 PDE1A UCHL3 MX1 DIO1 MAP2K2 LNX2 SOCS2 ZDHHC2 HEMK1 MGAT4B TPST2 TXNRD2 GTF2B VDAC2 PTK7 MTR PRPSAP1 ADAMTS12 ABCC3 TLE3 HMGB1 SH3RF1 BLVRA SRSF7 PHKB LAMA1 ERBB4 ONECUT1 NAT2 TUBA1A CANT1 ABHD14B B3GALT6 LDHC CARM1 DCP2 SLC27A4 SMAD7 ST14 HDAC3 SPTBN1 LIPH MAP3K10 ACOX1 HRAS TNF PARD6G RAB27B P4HA2 ACKR4 NEK8 B4GALT1 SIK2 MOS ACAA2 ABCG2 COL1A1 AK3 RAB1A CWC27 PIGU PSMC6 ALDH2 ARL4D RHOF CAV1 TINAGL1 HYAL1 PRPS1 SPG7 FMO5 IKBKB RHOB TEK GNAI2 CLOCK ESR1 POMT2 UBC HS3ST3B1 PPM1E TYSND1 ACVR1C JUN IRAK4 AOX1 RB1 TAT LOX GOT1 GAD1 EIF4E AFMID SERPINB1 PFDN4 GET3 CAPNS1 PGLYRP1 JOSD2 AGMO ZNF703 MAOA EIF2B5 BAMBI RAB11B DDAH1 JDP2

Column: Table_7.xlsx-Table_S7-Unnamed_5
Caption: terms were enriched with a qvalue < 0.05, including ‘cytokine binding’ (GO: 0019955) ( **Table S7**)  Gene Ontology (GO) enrichment results of the target genes  Click here for additional data file
Genes (516): CYP2R1 DHX58 P3H2 ERN1 UGP2 ADAMTS12 NRBP1 P4HB F2R DUSP8 PINK1 RAB6A ELOVL5 DHTKD1 USP32 HYOU1 PUS1 SOAT1 EIF4A1 EXTL3 EIF4A2 CYP24A1 PARK7 GPAT3 IDS PLK2 PSMB8 B4GALT6 HSPA9 CDK16 NT5E LFNG UPF3A ACADL B4GALT1 MMP9 HRAS CLTRN UGT2A1 RAB1A HACL2 LIMK1 MTHFS AADAC UAP1L1 ELOVL6 ATP2A1 HEMK1 TARDBP MSH3 TMEM63A HMGB1 PLCG2 GSTP1 SDS RHOF RAB20 STUB1 WARS2 PTER PRMT1 MYLK DIO2 PPIA LARGE2 MET CYP7A1 CARS1 BCAP29 CDK2 STT3A AGPAT3 SCCPDH MASTL PIM3 PYGB F9 OPLAH PKN2 DCN GUK1 RIPK3 MYCBP2 CYB5R2 G6PD KRAS EPHX1 EHD1 VANGL2 GBA2 GNL1 PDE4B IMPDH2 DGKD MAN1A2 CCT5 ACTR3 COLEC11 SLC27A1 MPZL1 RBCK1 MARK3 PKDCC NEK8 KDSR ALPL SAR1B LYPLAL1 TNK2 TPST2 PCMT1 CPO STYX KARS1 CREG2 HYAL1 MPPE1 YME1L1 ERBB4 LRR1 PPME1 PPIL1 B3GNT7 GGT5 GALNT14 TMEM269 UBE2G1 CBR4 ACER2 SIK2 M6PR SBK1 ST8SIA1 ATG3 HELLS FASN PYGL MTM1 ADPRH ACVR1C OGDH CYP26B1 NUDT5 MAP3K1 ATP6V1E1 UAP1 MSRB2 ALDH2 HDAC3 KAT2B GALNT7 USP4 ADCK1 GZMB HPRT1 MOB3A ACVR1 NCF1 GET3 HSPA5 PIK3C2B MAP2K2 RND3 DCPS PAPSS2 GRK6 CWC27 APEX1 DUSP1 CTH ADAMTS8 USP43 YWHAH ABCB11 ST14 GPCPD1 FAM20C ROBO2 POLR2F CDK5 ABCB1 UCKL1 CTSL PHOSPHO2 GPAM FPGS RAB11A PDK2 MLKL PNP LIPE ACOX1 CDC42 HS2ST1 GNAT2 ABCG5 CYLD PRPS1 NOXO1 APMAP G3BP1 RNMT UPB1 EDEM2 CUBN IP6K2 AGL MOGAT1 GAD1 ACKR4 RAB5A POMT2 CANT1 ZDHHC9 H6PD GNMT PTP4A1 ST6GALNAC2 CRY1 CYP8B1 PANK4 GALNT11 ADK PSMC6 GCNT4 DEGS1 MAP3K7 SULT6B1 CAMK1D PCMTD2 DHRS12 MSRA SGK3 MMP2 ALG10 SMARCA1 PTBP2 B3GALT6 HK1 DDX17 WBP1L RRAS2 RNF8 RAB3D PPP3R1 HCK ETNK1 ATP6AP1 DUSP4 GK TRIB1 DCP2 GOT1 IST1 BLVRA SMS HNRNPR PPA1 CHDH P3H1 POLR2D NAMPT ATP13A1 TAT UCHL3 ZMPSTE24 TYSND1 GLUD1 ADAMTS18 MPST DPY19L1 MYO6 GOT2 EEF1AKMT1 CCT3 RNASEH1 RAP2A GALNT6 DVL2 SUOX HIBADH ZNRF1 USP42 CKM ALDOB DHCR7 GCLC CDK17 CYP2U1 DCAKD ARF4 GSK3B EGLN1 PIK3R1 DPYSL3 AK3 TUBB6 HIBCH RHOU CH25H MYO1E MAPK4 DNAJA2 VPS4B TXNRD2 UBE2F EGLN2 OVCH2 RAB5B MAP3K10 MIPEP MAN2A1 P4HA1 ATP11A BCAT1 DCK MAPK12 SMARCA5 LPCAT2 PDE3A PGM2L1 UBE2L3 AS3MT LOX MST1R AK2 STK40 TENT2 INSR PAK2 ALDH1L1 ELOVL2 RAP2C PPM1E FDPS MMP14 SRSF7 NUDT3 EGLN3 PHOSPHO1 ARF6 NME3 UBE2E1 WARS1 PSMA6 PSMB7 CTDSP1 JUNB ACSL1 AKT3 SNU13 ZDHHC2 ACVR2B RNF14 IDH1 LYPLA1 IVD HSPA13 IGF2BP1 PTK7 SMPD4 GLDC GUCY2C WDSUB1 ACVR1B POMGNT2 PARP1 PARD6G TMEM68 GPD1 DDR1 CDK4 SLC27A4 CROT MYH9 ABCC5 CDK6 GSTA2 ARL4A FCSK PRPF19 MATK GALNT2 CPT1A PKM DHRS13 ABCF1 USP25 HSPA8 COMTD1 ILF2 ARL5B RUVBL2 ALDOA PLA1A ERO1B TYRO3 CDO1 PLCL2 GALNT5 CAPN2 DDX6 CYP7B1 ABCF3 MAT1A NPR1 LATS2 ACMSD CBS PI4K2A ZCRB1 CNP ALDH3A2 LPCAT4 UBE2R2 SELENOI LIPG DDC HSPA1A SUV39H1 MAP3K3 GYG1 LDHC ECE2 SMARCA2 UCK1 TLK2 PIM1 METTL9 MGAT4B ALDH4A1 PSMA3 BRCC3 TXNRD3 SWAP70 RAB32 GCNT7 ABCC1 CSAD ENTPD2 GFM1 LNX2 UBE2D4 IFIH1 PREP GLUL SPTLC2 UBE2B TGM1 MYO1B UBE2D2 NUDT12 AFMID NOD1 NMNAT1 STK38 HSPA4 PM20D2 PRKCD RIOK3 ACOT1 CARM1 TAOK3 PSMA7 ACOX3 UGT2A2 CASP8 CHKA PDE1C MCM7 GGH SORD ESRP2 CHUK PLXNB1 RPS6KB1 MAP3K20 MAT2A ZDHHC14 CASP3 NUAK1 B3GLCT CDK14 RNF41 ARF1 LTA4H EZH2 PANK1 PTPMT1 MTMR7 ARL13B EIF2AK2 ALAD TGM2 PFKFB4 XPNPEP2 PDE3B RIPK4 ALDH6A1 DYRK1A RDH8 ALOX5 MAP3K8 CYP1A1 METTL5 MX2 USP40 FMO5 EZH1 NARS1 ADAT3 ABCC4 PFKFB3 WWP2 MMP15 EAF2
